Source: Rummagene, which extracts columns of genes from supplementary tables. Genes are given as human symbols even where the study used another organism, and not in the table's order.

Genes (243): MACROH2A2 PES1 ATP2A2 NEK9 ATP2B1 NHP2 NUP153 USO1 SMC3 MYPN RPL7 COPG1 PHLDB1 SF3B3 ABCD3 RFC2 POLR2E RPS27 RPLP2 FAU FARSA SFXN1 PKM NOL10 HSPB1 NIBAN2 PTPN9 CYRIA SLC25A24 SERPINB2 RPL26L1 SSR3 RPL27 TCOF1 CARS1 PSMD14 ETFA ALDH1L2 UBQLN4 NAMPT RPS20 TFRC CSK ATP6V1H SLC25A5 RPL24 NUP107 MVP MRPL10 MYL12A TCP1 AP3D1 MACROH2A1 RPL35A UBE3A DCN ANXA2 RPS23 RER1 PSMC1 RPRD1B GRB10 RPL9 MYO5A CASQ2 LBR COPG2 ACTN1 ACTR2 SAE1 MYH15 RAP1B UCK2 GCN1 DPM1 RIC8A PSMD3 DDX21 TMEM165 PCNA RPS25 MEF2A GSK3A SRRM1 BZW1 IQGAP2 RAB11B DDX27 GULP1 FAR1 LARS1 ATAD3A RPL10 SMC1A RAB1A ETF1 FAF2 AMPD3 RABL6 FARSB DDX3X ARF1 RPLP0 PI4KB PLOD3 CRNKL1 RPN1 IQGAP3 HNRNPH2 PSMC5 PIP4K2B DARS1 USP10 MAP4K4 RPL19 DNAJC13 DHCR7 TM9SF3 HSP90AB1 USP9X ESYT2 STAU2 P4HA2 CCT2 PSMC6 CORO1C NUP85 EFTUD2 PSMD11 RPL27A HNRNPA2B1 CCT8 CCT3 AACS PDLIM7 CYFIP1 VANGL2 CAPZB DSTN MYL4 HDAC1 PRKACB MYOZ1 WDR43 RPS15A DDOST CCT6A EXOC1 EIF3D RPL18A MAGT1 EMC3 DBN1 HNRNPH3 RARS1 MGST1 MAP2K1 OPA1 SLC25A11 ATP2A1 DDX6 TPM1 ZNF326 IDH3B CLPX ATP5F1C XPO5 MAT2A ATXN2 EIF3F PFKP UNC45A EBNA1BP2 CAND1 SLC16A1 ENO1 HMGCR PSMD2 FASTKD4 COPB1 ALDH4A1 CAPZA2 CSE1L PUM1 DDX1 BYSL LCP1 SRL AP1B1 HSPA9 RPL36A TUBG2 CAMK2A POSTN SF3B1 PRPF6 NAT10 CCT7 SPCS3 RPL5 SEC61A2 DDX17 HNRNPA1 DYNC1LI1 FTSJ3 ERGIC1 LRPPRC COL6A2 EEF2 IMP4 RAB2A HSPA1A COPE ACTN4 MATR3 ILK SVIL NONO OTUB1 RPS21 PIP4K2A UBE2E3 ARL8B RTCB RUNX1 ALDOC NPM1 RSL1D1 NSF DHX15 PDS5B MSH6 DDX47 HOMER3 EIF3A NPEPPS SRSF6 HDLBP FAM120A SMARCB1 CSNK2A1 WDR3 PRPF19
Column: mmc3.xlsx-Sheet1-Unnamed_1
Caption: Table S3. LncEDCH1 specific binding proteins identified by RNA pull-down coupled with mass spectrometry

Paper: PMC8717430
